Paper: PMC9713718 (part 2 of 2)
Gene lists read by software from the paper's tables and supplementary files (Rummagene). Names were converted to human gene symbols, whatever the organism studied; row order is not kept.

Column: EMBJ-41-e111289-s002.xls-Dataset_EV5-Symbol
Caption: genes and pathways were upregulated in both the conditions (Fig EV4B vs. F, Dataset **EV5**)  Dataset EV5  Click here for additional data file
Genes (1338): NKD1 WARS1 PLEKHG5 RUSC2 SEMA4F ARHGAP24 KMO UBTD1 TTC7B IDS PCNX4 RASD1 C2CD2 LRRC61 SLC37A2 AKT1 CHRNB1 TMEM154 CTXN1 PAOX C1orf226 RNF144A H2BC12 TRIM56 DZANK1 ZNF701 PHF11 CDC42BPA BTC ENOSF1 MROH2A NKX3-1 TCHH VAV1 TRIM38 KIRREL1 TBC1D10C APOL6 TBCB SPMAP2 ATP10D FRY USP27X SIX5 RILPL1 PLCL1 GPR132 GGN PGBD4 TSPOAP1 PARP14 HERC6 SNX18 MORN4 PABIR3 MOK ARHGAP33 SLC41A1 SLC25A28 XDH MYL6B FAM216A ARSG UBE2L6 SUOX LGR5 MBOAT7 EPSTI1 KSR1 BMP4 XRCC3 DCAF5 IL7 CDKN3 TNFAIP6 RNF207 KCNH8 ZNF107 NOL3 CIPC MID2 CEP85L PRPF40B RNF224 EEFSEC NTF4 MEFV NRP1 ARMCX2 SLC12A4 DGLUCY H2BC5 PROB1 LOXL1 SH3TC2 CRYBB3 CACNG8 VCAM1 DDX24 WNT6 KIAA2013 NMU MAGEB17 RTKN2 NFKBID PSTPIP2 C19orf12 TMC1 TACSTD2 STING1 LBH IL7R TCEAL8 EML5 PER3 ZFP90 MAP7D3 TRIM6 SIX4 ZBTB47 APOL3 DLX1 H2BC18 LOXL4 DRC4 GBP1 FAM161B TGFB1I1 SLC34A3 TMEM229B CCDC146 REC8 OTX1 KCTD17 ETV1 PAQR8 SYT12 PLSCR1 SPTBN5 NRDE2 DCAF4 TTC8 OGDHL SPTLC2 SEZ6 SLC46A1 NBPF14 KRT81 FAM161A THSD7A TMEM79 KIF3A IFI16 ZNF385C GJB6 RCN1 IL23A CHST11 ZC3H12C SPTLC3 ST6GALNAC2 ZNF865 ETV7 SMOC2 PIM2 PDLIM4 FAIM IRF7 THAP8 SCD5 BEGAIN CXCL16 GOLGA5 PALLD NAT14 SEMA6B IFIT3 RPS6KA5 MOSPD3 H2AC6 POLD1 STAT1 ZNF554 CHADL MXRA7 POTEE HS6ST1 CDCA4 F8A1 FYN BRF1 CHSY1 RGS11 MTSS2 DDX60 LMLN NLRP6 DNMT3A KCNAB2 CNTLN GALM UBTF KCNV2 CEP41 TENT5C PLAAT4 CELSR2 SSC5D SMTNL1 KIF3C TLDC2 ZCCHC2 NLRC5 ITPR2 ARHGAP39 SYNE4 SMARCD3 KDM2B CPT1C BANK1 TRADD SIRAL2 SERPINH1 RASGRF1 PYCR3 TFAP2E TRIM9 TMPRSS9 HS3ST3B1 RGS14 ZNRF1 AK4 ATRN KLHL17 GYS1 APOBEC3H CCDC85C PRKCH LYSMD2 PARD6A GRIN2C VGLL1 HERC5 PLAC8 INTS6L SPATA7 CSRNP3 H3C8 VGLL3 TFR2 EXO5 SAMD9L KIAA0825 SAMHD1 SPIN2B SLC24A1 VPS35L RND2 PEG10 N4BP1 RAB42 THBS3 ENPP5 ADORA2B OXLD1 SMAD1 HMOX1 SOSTDC1 KLHL26 AGAP2 PML PPP1R36 CHRM3 SLC39A3 NLGN2 NPHP4 KLF12 DBP MIMS2 TPGS1 DHX58 PHC1 ZNFX1 EXOC6B ZNF211 STAB1 MTA1 ZNF584 TNK1 MAP1B TREX2 IFIT5 IFT38 TIGD1 NOXA1 LRG1 JDP2 DMKN PIAS2 ZNF599 ELF5 SPEG RCOR1 JMJD7-PLA2G4B PARP12 ISG15 LAGE3 CARD8 VAMP1 MAP3K7CL RNF31 FZD2 BRCA2 HFE PEPD IFI27 HES4 APOBEC3F TMEM91 ZSWIM3 SCRN2 SCARF2 CEP15 IL1A TRAF3 AXL HOXB8 CFAP263 CXCL5 SLC2A3 CDK5R1 ZNF708 SACS MTCL2 LARP6 SH3BGRL DEPDC1 HSF4 CCR3 UBE2S LRFN3 SOCS1 ADGRL3 SYNJ2BP CROT ZNF771 ADAMTSL4 NMB GAD1 SELENOM NPHP1 HAS2 GAL3ST3 CIB2 HSD17B14 FILIP1L EFEMP2 ALOX15 PDK3 CLIP3 ANK2 MORN3 GPR176 FGD3 KLHL35 ARL4D SLC8A1 TANC2 UBAP1L RHPN1 PADI3 ANKMY2 KLHL42 RNF208 TAS2R38 PCLO MYPOP ACOT1 EVA1B PLIN4 SP100 FUCA1 HSH2D IFT56 MCUB ANKRD1 FBLN7 ACTA2 TSPAN10 APOBEC3D CABP4 MMP19 CCDC80 CHFR ZNF697 GLIS2 HSPB9 BLCAP EEF1A2 BRSK1 IRAG1 SYNPO2 PRRT3 RINL PBX4 CXCL3 CLEC2D ZNF891 HPF1 KLHDC7B ZNF10 ANGEL1 ZNF850 CFAP251 ZNF296 VIM CCDC154 PIK3CG EHMT2 CES3 GALNT16 CASKIN1 ZBED2 H3C10 PHLDB3 GAA PALM3 DNMT3B MAP3K12 SLC14A1 NCKAP1L TFAP2C ZC3HC1 PARD6G EME1 PARP9 ZNF839 CHST3 ADAMTS16 KIRREL2 NINJ2 FJX1 MPI TNS3 F2R CLBA1 STX17 KLHL3 BCAS4 FEZF1 H4C9 NUMBL THBS1 ZNF83 HDAC10 CD274 IFI44 KRT86 FAM234B EVI5L FSTL3 SCML2 SALL4 TRIM14 CERCAM CDH26 FBN1 SLC45A1 TESK2 ADPRH VANGL2 C1QTNF1 CXCL2 CMPK2 NUDT6 PABIR2 CHTF18 H2AC25 TCTN2 PYGM TPST2 CYBRD1 ATG16L2 SLC60A1 PARP15 SLFN5 OASL MTG1 CCDC85A C20orf96 MAML2 PHLDB2 FLYWCH1 BCAR3 CAV1 KRT83 TCAF2 INPP5J DHRS2 PTPN13 KIF7 CLSTN3 FGGY L3HYPDH SGSM2 ZNF691 CDK20 KRT17 ADRB2 RNF213 CARMIL3 ICAM5 PACRGL PRKCG RSAD2 TTLL7 IGFL4 RBM43 MAPDA SMIM24 CEND1 ZXDA PFKFB3 CBARP NOTCH3 WDR25 TGFB3 LIPG GPX8 ALPP IL11 FBXO39 EVA1C NINJ1 XAF1 RNF166 NPTXR HSPA12B WFDC8 ATP8A1 WFS1 PLAAT5 PLCG1 FHL3 RNF215 ZNF133 CHRNE CST6 WNT11 BATF2 LYSMD1 GPRC5B ACBD7 IL4I1 SACK1D PACS1 UPK2 PROSER3 P2RY1 ARHGAP4 LGALS3BP LEF1 CCDC88A GCFC2 HELZ2 SHISA5 TELO2 FAM78A TRIM22 DPF1 KBTBD6 SLC15A3 DTX3L CACNA1F H2BC21 VASH1 CNP SLC9A7 JAK2 DNAAF3 FBXL16 PAFAH1B3 DSE LYPD6B TMEM231 EME2 CYP27B1 PON3 HACE1 IRF9 HLA-F DYNC2H1 SERTAD4 SOCS3 AIF1L PNCK CTSV F8 BORA POU3F1 IVL MYD88 TMEM158 LRRC73 RIOX1 TSPAN12 DCHS1 CXCL6 MRPS26 WHRN NAPSA VTI1B CDC42EP3 ADAMTS14 HAUS5 USP18 MNMIP1 ZNF773 CASQ1 MERTK BCKDHA CATSPER1 ZNF594 RCAN2 SPATA31H1 SIPA1L1 C1R TEDC1 SEMA3G TNFRSF18 IER3 SPACA6 COL8A1 PDGFB ANGPTL4 PNPT1 ELK3 CHST14 FKRP TAGLN3 ZNF23 CDH24 RUNX2 SCAMP5 PMFBP1 DMBX1 BNIP3 EGR4 NCOA1 CCL28 CHMP6 SLC26A1 TMCC3 GPR158 SP110 BTN2A2 H2BC15 MYH7B GCNT4 SRPK3 GPR180 CC2D2A CHST7 ZNF70 CATSPER3 PADI2 DLG5 ATP8B3 IFIT2 C1orf115 CADM4 XKR8 ERCC2 PRSS27 RIPOR3 HSD3B1 WNT5A KIAA0319 OPN3 LIN37 FPR3 CHLSN FN1 PIDD1 NECTIN3 ANKRD9 RASSF10 H3C4 MEIS3 DHRS13 FBXO10 SAXO6 MAPK11 DDX60L H4C3 ZNF786 BTN3A3 ETNK2 TRIM45 DNAH3 B3GNT9 RCBTB2 ZNF585A ARL11 WDR97 FHOD1 SALL2 PIAS3 H2AC11 MPP2 LIPK STARD13 TREX1 FAS RARRES1 PLOD1 TNFSF10 CELSR1 MYO1G TRMT61A PNKP CAVIN2 WFDC2 SYT8 ZNF385A TRIM69 CPED1 GSAP ZBTB42 IFI6 NCKAP5L TGFBR3 H4C8 GAS6 GLDN REEP2 HSPB6 LAMP3 DEGS1 RHOV KCNMB4 AQP6 DLEU7 UGT1A9 AMPD3 GNMT GPI TNFSF4 PEX10 GBP4 APOLD1 PATL2 MRC2 DLGAP5 TMT1A GATA2 GPR153 NAMPT PLEKHF1 HNRNPA1L2 VSIR MMRN2 GALNT10 SAMD15 LOX PGGHG ACOT2 DEF6 ZSWIM9 NOS1AP GDPD3 STEAP4 STC1 ALDH1A3 CMTR1 PCDHA10 AKR1B1 SHANK2 TBKBP1 N4BP2L1 S1PR2 TNFSF15 TRIM5 PCNX1 CHST12 ZNF808 BTN3A1 SESN3 DPYD TYMP KCTD11 NFAM1 ZNF875 PTPN21 CHRNB2 S100A2 IFITM3 INPP4A ACTL10 TLR4 IFI35 AGRN EIF5A2 SRSF5 ZFYVE21 PIH1D2 FAM171B ZFYVE26 SPNS3 NOVA1 ZBP1 RCAN1 GPC1 BCAT2 MTHFS IGFBP6 SNX24 ROR1 HACD1 CCDC148 PLXNA1 SLC35G1 MX2 LCAT NKX3-2 LTBP3 ACOT4 RTP4 SHISA4 CSF3 MAGI2 SPATA20 PLAAT2 PCYOX1L ENO1 ORAI2 IL1B FOXRED2 NOD1 DIPK2A CCND3 RARRES2 AKAP12 CCDC85B B9D1 RASL10B ZFYVE28 CATSPERG OBSCN MX1 ZNF117 MOV10 KLHDC7A H3C6 SNAI3 LYPD6 PRR7 ITPRIPL2 PRDM8 KISS1R NXPE3 ZNF544 FCHSD1 TNNI2 DNAH2 CTSO RASSF5 TSEN2 ADAR XXYLT1 FOXO3B TUBG2 SNX21 POLR3H ADAMTS6 TOX2 CXCL8 SLIT1 UNC119 NUDT14 ACOX3 GLRX5 METRN OTUD1 SENP8 ZNF620 TRIP6 APOBEC3G ANO7 MBOAT2 SAMD9 ACTRT3 MYEF2 LPIN3 TOMM40L C17orf67 MORN1 CCND1 ARMCX4 MAP2 GMFB TECPR2 ABTB3 CARMIL2 WNT10A HCN3 TNFAIP2 LGMN ARSA ZNF334 UPK3A TG OAS2 TUT4 CCDC106 STOX1 DMPK EMILIN1 LMTK3 QRICH2 TMEM45A DBNDD1 DIO2 LRRN1 PLEKHN1 STAT2 ATL1 BRME1 TMEM255B DRC12 BST2 COL18A1 CYTH3 PRKAR1B CCDC24 PKD2 TGIF2 COL16A1 H2BC9 PSD CUL9 CXCL10 CEP128 TRIB2 SERP2 ARHGEF17 IFI27L1 LAP3 PDE6D ALDH6A1 TDRD7 TNFSF13B CARD9 B3GALT6 HSPA2 GAS2L2 PSMB9 NPBWR1 PLEKHA4 SP140L SYTL3 TRIM62 TGFB1 ZNF772 SLCO3A1 HEPHL1 PARP10 RIPOR2 DENND6B LDLRAD3 MSTO1 CD83 LIN7B BMP8B CNTNAP1 CGRRF1 SIVA1 CARD14 ACAP1 MAP3K10 CYP2U1 MAPK12 PPP1R1C HK3 CX3CL1 WDR89 PLCXD2 FOXO6 RASGRP3 CAMK2N2 FBXL8 TNC ZNF711 MLKL KLRC1 HLA-C CROCC CCDC88C POMGNT2 IKZF2 SAMD10 PRR12 KLHDC8B AP4S1 FAAP24 TTC9 ZNF525 EMC9 DNAH17 NKD2 PELI3 NABP1 EPHX4 ERV3-1 JADE2 PLA2G15 H1-2 MYL5 IFIT1 H2AX NFKBIA CRTC1 OBSL1 FN3K FMNL1 KAT2A PIMREG IFI27L2 PPOX FECH GPSM1 LY6E NAP1L5 IFIH1 YLPM1 ZNF628 APBB3 SEMA4A DMAP1 MSRB1 PGM2L1 CHST6 GGT7 TMCC2 DRC8 IL36RN LRRIQ1 NLRX1 ODAD1 BAHCC1 ADGRB2 SH3BP5 TAPBPL PAQR7 ANKFY1 C3 HOXC12 HOMER3 PANX2 PLEKHO2 SOCS2 BCAM MIB2 PRKD2 UBA7 TNNC1 H2AC8 SFI1 SCN9A IZUMO4 HLA-B SATB2 ZNF428 PARM1 ZNF414 IFITM5 IL17RD PGBD1 ARHGEF19 HOXC13 ZC3H14 KTN1 CCDC78 SNTA1 MAST1 PXMP4 SMKR1 TNFRSF25 SLC16A3 TP73 TNFAIP3 NMI GALT ADAMTS13 ADPRS CA11 B2M CLGN ZNF579 TMX4 DBF4B H4C5 OAS1 RBP4 ANGPTL2 IL17C FUZ PPAN TYSND1 WDR90 KCNIP2 LMO2 MYO1B BRD3OS ARID3A ABHD8 GRIN1 SRPX2 CCL22 ZNF503 TRMT5 CCDC71L PLXDC2 PACS2 FSTL1 COCH PLAAT3 TDP1 JAG2 ADAT3 XYLT2 BCKDK ZNF837 RGS19 SSC4D ATRIP PSMB8 ABCD4 AASS DCP1B ICAM1 ARHGAP23 DNAL1 HSF2BP OPRL1 FBXL15 CSF1 SCPEP1 CRPPA GTPBP3 SH3BP1 SCNN1D ALDH1L1 ZNF181 ATP1A4 RELN NRN1 WDPCP ZNF500 PPM1K ZNF362 CTNNBIP1 TCEA2 CXCL1 GATA3 CBX6 PIGQ HECTD2 SPEF2 EHD2 MYBPHL ARL10 IFITM2 IL11RA FUT8 TM4SF18 ABCA4 PITPNM2 CEP250 GPR68 LRRC27 ITIH6 IFI44L LRRC75A ELOVL3 SHFL LAMB2 DNAJB5 TAP1 CCN1 C1orf53 PRKAG3 ZNF595 NCKIPSD FAM221B ACOXL MAPK15 CIMAP1B IFITM1 NAGPA PLAU ADARB1 DYRK4 CNGA1 CEP131 TGFBI PLA2G4B PFKFB4 C17orf100 KATNAL1 HAGHL GRIP1 VPS9D1 MOAP1 RAB11FIP3 RAB8B THNSL1 CLIP4 NDRG4 SUFU TSPAN11 MAP3K6 PPFIA4 GLIPR1 ZC2HC1A ZNF45 CPLANE2 EID2B RIGI APOBEC3C SH2B2 CHAC1 ZC3HAV1L DNAJC6 EIF5 OXCT1 SLC16A14 CSF2 KCNC3 TNFRSF19 PLIN2 ABCC4 IDUA NBPF3 SHC3 DMWD NEIL3 PDF TMEM25 MAP6D1 ZBTB25 GJA3 FOSB LMNTD2 TAS2R5 CALHM2 MEGF8 ZNF580 ZNF497 STXBP5L FBXO34 IKBKE SH3GL2 TMEM145 ZC3HAV1 NBPF1 ANKDD1A ABCA12 GLTPD2 KRT7 TRANK1 LRRC75B HSPB1 MR1 BTBD6 TIPE1 SNAPC1 NEK11 MB POMT1 UGT1A7 ZNF114 OAS3 ACACB CDK14 NRBP2 ABCA3 FNTB B4GALT7 SLC2A9 BARX1 COQ10A TBX2 MYO5A H2BC11 MYH15 DUSP10 KIFC2 CRIP2 CACNG6 TRIM21 MAB21L4 CLOCK TNF DNAH7 DHODH PRDM6 SV2A RASAL1 ZNF614 DPYSL3 PRSS36 FZD4 PTGS2 SCN5A FLNA LTBP2 SAMD4A TMEM40 PRSS53 SLC25A34 NEK9 SPACA9 CD74 PLAT MARVELD1 PPM1F CD99L2 ANKRD24 C10orf67 H2AC7 TRAF1 ZFHX2 EIF2AK2 TMED8 CYP26A1 SLC25A42 FMNL3

Column: EMBJ-41-e111289-s010.xls-Across_comparsion_result-gene
Caption: were significantly rescued by RIPK2 depletion (P < 0.05, 0.8, n = 3; Dataset **EV6**)  Dataset EV6  Click here for additional data file
Genes (224): FAM171B ANKRD24 MAP3K6 CNTNAP1 GRIP1 STEAP4 REEP2 PLAU RTP4 SPATA31H1 SCARF2 CARD14 DHRS13 SHANK2 RASSF10 TAP1 MLKL PNCK SLC15A3 IKBKE PRRT3 TRIM22 SAMD9L WNT10A FBXL15 TCAF2 TDRD7 PARP12 MOAP1 CIMAP1B FBLN7 HES4 ZNF865 IL1A ABHD8 CPT1C MAP3K7CL KATNAL1 PML TOMM40L KCNIP2 CMPK2 IVL TRANK1 CSF2 IFITM1 SHFL PARP14 XAF1 APOBEC3D SELENOM GCFC2 NAPSA NMI IRF9 GBP4 RIGI ZNF701 CSF3 TRIM21 TNFAIP3 PRR7 CXCL2 ROR1 SCNN1D CXCL6 OAS3 EPSTI1 FPR3 CCDC71L ACOT4 ALOX15 DHX58 LGR5 MTG1 ACOT1 C17orf67 OXCT1 USP18 CTSO HSD17B14 CNGA1 CD83 DNAH7 IFIT2 TRAF1 PLEKHN1 IFI44L DDX60L TNFAIP2 BEGAIN PRDM6 SAMHD1 PHF11 BRSK1 STAT1 IL23A ETV7 ZBP1 C17orf100 TMEM158 CCDC85B TBKBP1 RNF213 APOL3 ISG15 ARL11 STAT2 EVI5L DCP1B RNF207 ZC3HAV1L FMNL3 RASGRP3 TMEM145 LMO2 NINJ1 TNFSF10 SLC25A28 NKX3-1 PARP9 IFIT5 KIAA0319 NFKBIA HELZ2 ODAD1 PPM1K TGFB3 GBP1 ZNF579 OAS1 TNFSF15 UGT1A7 TNFAIP6 LMNTD2 SPIN2B PMFBP1 RASD1 BATF2 SP110 IFI35 LBH PNPT1 TLDC2 MX2 TNFRSF18 ICAM1 CPLANE2 PANX2 IL1B TRIM69 SLFN5 KLHDC8B CD274 KLHDC7B TYMP PARM1 TRIM38 APOLD1 MSTO1 RBM43 LAMP3 NLRP6 CCL22 ZNF414 OASL CEND1 HSH2D GPR68 RARRES1 RSAD2 IRAG1 UBA7 KLHDC7A C1R IFIT1 ADAMTS6 MX1 CEP15 OAS2 BTN3A1 IRF7 IFIH1 PTGS2 TRIM14 HDAC10 ZNF10 IFI44 MISP3 SNX24 FBXL8 MAPK11 PARP10 CXCL1 LMTK3 KLHL35 CXCL3 IFIT3 SLC39A3 FBN1 THSD7A CFAP263 C1orf53 C20orf96 SAMD9 ZNF850 IL17C TRIM5 HACE1 CACNG8 CXCL10 ADPRH BTN3A3 IL7R PSTPIP2 SLC14A1 GDPD3 DTX3L TPGS1 FAM161A MYD88 MAP1B EPHX4 CSF1

Column: EMBJ-41-e111289-s010.xls-Across_comparsion_result-Symbol
Caption: were significantly rescued by RIPK2 depletion (P < 0.05, 0.8, n = 3; Dataset **EV6**)  Dataset EV6  Click here for additional data file
Genes (223): PARP9 CNTNAP1 CSF3 LGR5 ROR1 CFAP263 FBLN7 BEGAIN TRIM69 NLRP6 SCARF2 OASL OXCT1 ADAMTS6 UGT1A7 MAP1B ACOT1 CXCL1 KCNIP2 PNPT1 IRF7 LMO2 ARL11 PRDM6 TRIM21 IFIT5 PANX2 SPATA31H1 ZBP1 NAPSA TNFSF15 KLHDC7A CXCL10 STEAP4 FAM161A GPR68 TRIM22 CCL22 SLC25A28 CCDC85B STAT2 SPIN2B DNAH7 PLAU FMNL3 TNFRSF18 EPSTI1 MLKL WNT10A ICAM1 RIGI SP110 CEP15 IFIT3 CACNG8 TAP1 PHF11 CEND1 PARP12 ZNF701 GBP1 CMPK2 PRR7 KIAA0319 REEP2 CNGA1 CCDC71L TRAF1 APOL3 CSF2 THSD7A TGFB3 TRIM14 TRIM38 PSTPIP2 IFI35 ISG15 TPGS1 LMTK3 RNF213 XAF1 MTG1 TRANK1 PML HES4 FBXL8 MAP3K7CL MSTO1 GDPD3 TMEM158 HSH2D PLEKHN1 RASGRP3 DDX60L PRRT3 ADPRH CXCL3 STAT1 NFKBIA TLDC2 CTSO PMFBP1 RTP4 CPLANE2 IL7R SLFN5 MAP3K6 RBM43 CD274 IFI44L ZC3HAV1L ABHD8 IFIH1 TBKBP1 IFIT1 SHANK2 GCFC2 UBA7 BTN3A3 TOMM40L FAM171B ETV7 IVL FBXL15 FPR3 RNF207 SLC39A3 HDAC10 TNFAIP2 PPM1K TCAF2 IL1B TDRD7 GBP4 HELZ2 OAS3 C20orf96 ZNF10 KLHL35 ZNF579 ZNF850 OAS2 ZNF865 LMNTD2 IRAG1 CPT1C KLHDC8B FBN1 CD83 ALOX15 CSF1 APOLD1 IFITM1 BRSK1 DHX58 RSAD2 EVI5L IKBKE NMI CARD14 ACOT4 NKX3-1 HSD17B14 TNFAIP3 EPHX4 DTX3L DHRS13 IL1A SLC14A1 KLHDC7B IFI44 C17orf67 PARM1 DCP1B PARP14 IL23A IRF9 KATNAL1 APOBEC3D GRIP1 C1orf53 SELENOM SHFL MAPK11 NINJ1 IL17C MYD88 MX2 PNCK TYMP SNX24 SCNN1D RASD1 PTGS2 HACE1 C1R CIMAP1B LAMP3 TRIM5 SAMD9 CXCL6 SAMD9L RARRES1 LBH SAMHD1 MOAP1 RASSF10 CXCL2 MX1 OAS1 ZNF414 BATF2 C17orf100 TNFSF10 IFIT2 ANKRD24 BTN3A1 TNFAIP6 USP18 SLC15A3 TMEM145 ODAD1 PARP10
